Paper: PMC9018830 (part 4 of 5)
Gene lists read by software from the paper's tables and supplementary files (Rummagene). Names were converted to human gene symbols, whatever the organism studied; row order is not kept.

Column: 41467_2022_29675_MOESM7_ESM.xlsx-Gene_Modules_Oetjen-HSPC_HPC
Caption: EPCR+ cells and the immediate downstream CD90+EPCR- and MPP progeny fractions. This analysis revealed 5**4**  Supplementary Data 4
Genes (489): TUBA1C LEPROT MLEC RPL24 SNRPF LAPTM4A RPL9 LSM2 RPLP1 ERG NMI BST2 PSMA1 RUVBL2 CLNS1A EEF2 MAFF RNASEH2B NUCB2 RBMX PCLAF ZNF428 PDLIM1 CCT5 NREP PBX1 AVP PSMA4 TPM4 BTF3 FOSB RPL22L1 MRPL51 HNRNPR RPL14 NDUFB6 IGLL1 CD34 HNRNPA1 RPL37A ANP32B RPS3A RPS21 MGST2 PRDX3 VKORC1 DPPA4 HSP90AA1 HMGN3 TIMM13 RPL7A ERH STOML2 RPS18 CCT8 ESD RNF24 HMGN5 ALDH1A1 IDH2 RACK1 H4C3 MZT2B RCN1 RPS2 PRDX1 PNISR PPA1 CAPRIN1 CREG1 SNRPD1 NPM1 EEF1A1 MGLL SLC25A5 NENF AHCY MACROH2A1 RPS8 IGF2BP2 XBP1 PAICS ANKRD28 LARS1 CSF3R ATP5F1B RPS23 EREG TUFM TCF4 HSBP1 DNPH1 MGST1 SRM OSTC MYC TYMS PTRHD1 TUBA1B NBEAL1 ETS2 MAP7D3 PAFAH1B3 HSD17B11 TAF1D SERBP1 STMN1 PLIN3 FKBP1A LDHA NPM3 SYNGR1 ETV6 RPS12 HMGB1 SF3B6 APEX1 SMARCC1 EIF5A SLC40A1 RPL35A ATP5PF SERPINB6 ELMO1 GUCY1A1 RPS4X BEX2 PARP1 IL18 MT-ND5 ILF2 SERPINB1 DYNLL1 EAF2 PSMG1 CCT3 HOXA10 AKR1C3 CRYGD LIMS1 NIPSNAP3A SEPTIN6 RPL12 CAVIN1 LYPLA1 STING1 LAT2 SH3BGRL PARVB SMIM3 NOB1 C1QTNF4 RPS9 FBL GLUL H2AZ2 RPL26 GDI2 NAA38 FKBP3 LSM7 EIF2A HPRT1 IGFBP7 EIF3A HSPE1 TCEAL9 NRIP1 PRDX6 H2AZ1 MPST MPLKIP ATP5MC2 IMPDH2 NSA2 RPN2 TCEAL8 RPL32 GTF3C6 RPSA ATP5MC1 HINT1 PRKACB CLEC11A SERPINE2 ITM2C IQGAP2 MARCKSL1 DDAH2 GSN ATP5F1C ISYNA1 GNA15 PNN TALDO1 RPL36 EIF3E HMGN2 DUT TPM1 RPL31 PLAGL1 NME1 NME4 BAALC PHTF1 HSPD1 C1QBP SMS PPA2 RTN4 LMO2 CTNNBL1 GAPDH NASP LDHB TAGLN2 MSI2 DCTPP1 RAB11A CAMLG RTRAF HADHA CMBL MRPL12 RPL7 NPW AIF1 IFTAP SMIM26 EBNA1BP2 LUC7L3 TFDP2 RTN3 GAMT SPN PRSS57 FCER1A TAOK3 RSL24D1 PCBP2 EIF3L EBPL RPS24 NUCKS1 CCT4 ATP5MC3 PRDX4 SMIM30 YWHAE HADH YWHAG CAVIN2 UQCRH HSPB1 MORF4L2 ERGIC3 ID1 MYCT1 SLIRP EIF3D NPR3 TPI1 NHP2 CCNG1 RPS3 RPL36A CD164 UBE2E1 SPINK2 PKIG RPL35 PHB2 PABPN1 EID1 AK2 TSC22D1 CRHBP TMED3 RAN CLU CCT2 CHD9 HNRNPAB ZCRB1 ATP5F1A HNRNPC YBX1 DARS1 HACD1 DEK EGR1 SELENOH HDAC2 RPS7 KDELR1 BCL11A MBOAT7 POLD2 AREG PABPC1 CCNB1IP1 PEBP1 ACSM3 TXN FSCN1 LSM5 FKBP4 RNF130 TM7SF3 CDCA7L PHGDH PHB1 DNAJB6 TCEAL4 GCSH TUBB ARL2 PDIA6 TKT RPS11 MLLT3 MCM3 SELENOP OLA1 SNRPB BZW2 VDAC2 SSBP2 EIF1AX SSB FABP5 SFPQ VDAC1 HOPX HNRNPA1L2 MT-ND1 ANGPT1 RPL18A PPIA CHCHD2 NT5C3A ILF3 TMA16 SYPL1 TCP1 YBX3 BANF1 SUMO2 YWHAQ MDK MIF RPL23 AKR1A1 SLC25A3 TMEM14C ATP2C1 PYURF NUCLEOLIN FHL1 SPINT2 KPNB1 KHDRBS1 CANX TFPI HHEX RPL37 LAPTM4B RPS17 CCT6A SRP9 SLC39A3 ST13 CKS1B VAMP8 SRSF6 MYB HSD17B12 HSP90AB1 RPS15 RPL22 PSMB7 GSTO1 CLTA UFC1 NONO HMGA1 UBE2E3 BEX3 PCBD1 EEF1B2 CD63 BEX4 RPL39 ARMH1 RPL15 TAF9 RPS6 RPS20 NDUFB5 GATA2 RPLP0 RPL29 DTD1 COX5A MTHFD2L RANBP1 CYTL1 STAT5A H3-3A PA2G4 SRP72 RBIS TPRKB DKC1 USP22 MRPL57 GGCT THOC7 PRMT1 RPL6 SOX4 NDUFS4 NPDC1 RPS5 EGFL7 RPL10A CDCA7 LRRC75A COMMD7 SOCS2 IGSF10 HMGN1 LAMTOR1 MYL6B MEST LAGE3 PTMA RPL5 RPL4 CMSS1 SRSF9 SEPTIN11 NAP1L1 RAB34 SRSF3 MAP7 SCCPDH CAT PSMA2 RAB13 CDK4 GPX1 SET EIF4EBP1 MRPL16 GNAQ ZNF22 ENO1 MSRB3 GTF2A2 NACA RPL3 RSL1D1 SLC39A8 UQCRC2 CLIC1 PDZD8 CD59 AMD1 TUBA1A SNX3 COMT ACTG1 MPC2 MCM7 CD82 CALR H2AC25 ATF7IP2 GSTP1 EIF3M SNRPE BEX1 SMIM24 GTF2I CDK6 PSMB5 LYL1

Column: 41467_2022_29675_MOESM7_ESM.xlsx-Gene_Modules_Oetjen-MONOCYTE_PROGENITOR
Caption: EPCR+ cells and the immediate downstream CD90+EPCR- and MPP progeny fractions. This analysis revealed 5**4**  Supplementary Data 4
Genes (531): RPL23 NUCKS1 BST2 TMEM107 SNRPD3 PTMA MT-ATP6 TUBB BEX3 CCT5 MAZ PRSS57 MCM7 ANP32A RBIS APLP2 SRM RAB5IF SERPINB8 ATP6V0B BLOC1S1 SPINK2 ZEB2 RPA3 AGTRAP TCEAL4 GGH HMGB2 TUBA1B GUSB LMNB1 MGST2 MGST1 NUCB2 ETFB MRPL20 PDIA4 PTBP1 SET CDK4 DNPH1 GRK2 HSPD1 RNF181 NDUFS7 NDUFA2 RPL36A UQCRH SRSF9 SOX4 SSR1 KIF22 NDUFS8 UBL5 JPT1 RAB11FIP1 MT-CO3 AZU1 MRPL33 NREP NDUFB3 RETN LSM4 CTSD H1-10 RAB32 RNASEH2B MRPS18C ATP5MF DHFR PTCH2 CAMTA1 MT-ND5 SYK AREG RPL26 FIBP RNASEH2C PDIA3 ATP5PO ATP5F1D CRTAP MIF ATOX1 NUCLEOLIN HMGA1 CEBPA TRA2B NDUFB11 IGLL1 CLEC11A HSPB1 UQCRFS1 IRAK3 NDUFB1 PRDX4 NPM3 COX6B1 ENO1 NENF NPC2 UHRF1 CENPW DUSP23 MT-CO2 KIAA0930 CEBPD MT-CO1 SRP72 MRPS34 MRPL11 TIMM8B EIF1AX NAP1L1 SELENOH RPS21 CSTA CD63 RNASE2 ROMO1 SRSF3 LMO2 CSF3R COX5A CNPY3 LSM2 MCL1 RPL35 LST1 LCP1 LAMTOR2 VKORC1 RPN2 SIVA1 BANF1 S100A8 PFDN2 DNAJC15 GPX1 C1QBP HSP90B1 TIMM13 RBX1 HNRNPU STXBP2 SF3B6 MTPN CDK6 PABPN1 JUND TXN IRF8 KDELR2 ERH ADISSP CD302 TRIM28 TAGLN2 UQCC5 MFSD1 LAMP2 NDUFS5 HMGB1 PPA2 RPS15 NPW NDUFAF8 TYMS RPLP1 CDCA7 HEXB PTRHD1 TALDO1 NDUFA11 HSPA5 MIS18BP1 CXCL8 ISOC2 RPS17 TKT MS4A6A GCSH SFPQ PRDX5 HDAC2 DPM3 MPO LDHA VAMP8 ACTR2 GTF3C6 LSM7 CTSG LAGE3 RPL28 SMC1A PSMB3 TPM4 ACTG1 NDUFA1 MS4A3 CES1 MANF HNRNPA1 PPIA HNRNPAB GADD45GIP1 COX7B GGCT RPLP0 MYDGF PGLS SF3B5 PAK1 GPX4 IGFBP7 IQGAP1 IMPDH2 LAMTOR4 HNRNPC CFD POMP H2AZ1 COX7A2 NHP2 RANBP1 MT-ND4L DEK PHPT1 COMT HSP90AA1 EIF3J CBX3 MRPL52 DAZAP1 DDX21 NASP UQCRC1 SEC11A TMED3 NUDT1 MICOS10 CANX OAZ1 FLNA SNRPF AP2S1 ANXA1 FBL TPM3 TUBA1C RCC2 SNRPG SCPEP1 HNRNPA3 SNRPE PRAM1 WDFY2 CCDC85B IRF2BP2 TXNL4A LGALS1 PGAM1 HNRNPA2B1 ATP5MC2 COPS9 NDUFB7 PLD4 OSTC DRC8 SRGN TIMM10 PPIB ATP5MG RAN ATP5MK VIM EREG DYNLL1 ANAPC11 YWHAG LY86 ATP5F1E SLC25A5 SPN NONO ROGDI EIF3M HNRNPH1 PCBP1 SEC61B UQCC3 APPL1 MRPL23 RILPL2 EMB RPL22L1 MTCH2 RHOA FTL KLF6 SDF2L1 S100A9 HDGF DHX9 ABRACL ATP5F1B GRN MYL6 RASGRP2 NDUFB2 LRRFIP1 PA2G4 GNB1 MACROH2A1 SEC61G HMGN3 GNAS RPL39 SYNCRIP MCM3 UQCRQ ATP5F1A METTL9 TMEM205 PLEK SLIRP RPL36 ARL2 YWHAH RPS11 MPST RPN1 LSM5 NDUFAB1 SERPINB6 NICOL1 H2AJ PLAC8 CTSZ CALR NUP214 EGR1 SPI1 TBCA TPP1 SUMO3 PSMB2 VMA21 DUT ATP5PF NDUFC2 GCA SSR4 MYB PSMA4 PRKDC ANP32B SKA2 TPI1 YBX3 RFLNB UQCR11 S100A6 LAIR1 NDUFS6 MTDH RNASE6 PPT1 FKBP2 VCAN H2AZ2 GSTO1 PSMA7 POLR2L RPS23 MKKS SERPINB10 H4C3 AIF1 SERBP1 DBI SPCS3 H3-3A COX6A1 LAT2 MRPL51 SLC25A3 USP1 EIF3A BIRC5 TOP2A AK2 EIF4EBP1 LSM6 ZNF593 ANXA2 MRPL41 MNDA CCDC88A CREG1 EAF2 CYBA SNRNP25 CLTA IFI27L2 AURKAIP1 EBPL COX8A SPNS3 GNAQ NAA38 SERF2 HSPE1 SLC75A1 ANP32E TMEM258 TNFSF13B ANKRD28 RPL37A SNRPD1 PTTG1 COX5B RAB31 TMEM256 MYL6B RUNX1 UQCC2 PAICS TMED10 HSP90AB1 P4HB GSTP1 ENY2 LSM3 FABP5 EIF4EBP2 ATP5MJ ACTN4 MT-ND1 PCLAF PKM NME1 DPYSL2 PRTN3 SMIM24 RPS24 RPL22 STMN1 MT-ND4 PCNA CKS1B HMGN2 TMEM160 MZT2A POLE4 FOS CHCHD2 HINT1 PGK1 SCCPDH VPS29 RNF130 HSBP1 C1QTNF4 ATP5MC1 NDUFA13 ATP5PB YWHAE TSPO PARVG HMGN1 CAT GNG5 HMGB3 TMEM167A SAMHD1 MT-ND3 APEX1 MRPL57 SYNGR1 KHSRP LYZ KLF4 RAC1 SUB1 RPS27L SLC44A1 PGD MZT2B TXNDC17 TMPO PYCARD SSR3 ARMH1 TOP2B ELANE SFT2D1 ATP5ME GNAI2 CAPG ELOB HNRNPD CST3 DDT LYST RNASE3 METTL26 COX4I1 IFT25 FOSB VPS35 UQCR10 DENND10 FAM120A SERPINB1 NDUFB9 ATP5MC3 MLEC MCM5 NDUFA3 PRDX3 GAPDH COX17 CAPNS1 PDIA6 RPL12 MRPL12 UBE2C GPI ZFAND5

Column: 41467_2022_29675_MOESM7_ESM.xlsx-Gene_Modules_Oetjen-CD14_MONOCYTE
Caption: EPCR+ cells and the immediate downstream CD90+EPCR- and MPP progeny fractions. This analysis revealed 5**4**  Supplementary Data 4
Genes (543): PECAM1 GNG5 NDUFB7 JMJD1C ASAH1 MT-CO3 PSMB3 TPI1 BID SEC61G IFI6 YWHAE CDA MT-ND4 PAK2 POLR2L MT-ND4L IVNS1ABP SERPINB1 PTPN6 SFT2D1 PTRHD1 ITGB2 NDUFS6 PRDX3 APLP2 TMEM205 FCAR CAMTA1 COX7B TALDO1 KLF10 CSTA IRF2BP2 ACAP2 CARD16 LAPTM4A VSIR CASP4 CAP1 FCGR2A MS4A6A ROMO1 GRINA MNDA ISG15 PGD CXCL2 CYP1B1 GRK2 ARLN UQCRC1 MICOS10 CTSA BCL2A1 DOCK8 DAZAP2 MT2A CD302 PET100 GCA GRN CYBA TNFSF13B ATP5F1C ARPC3 VAMP8 CLEC12A CLEC4A S100A9 ARPC4 UQCRH SPI1 FNIP1 GLIPR1 ZFP36L1 LGALS9 SUPT4H1 NAA38 RBP7 ACTR2 PLEK FCGRT SLC7A7 SCAND1 SERF2 CARD19 HACD4 SCO2 BRI3 NDUFC2 STX10 LAMTOR1 CD300E MT-ND1 TIMM13 CALHM6 NDUFA2 SAT2 BST1 FCN1 CAPNS1 FPR1 SAMHD1 ITM2B JUND MAP3K2 HLA-DPA1 TGFB1 LYN REEP5 CIMAP1B PLBD1 CSF3R NDUFA3 TXN YBX3 LY96 LAPTM5 EMP3 TMEM176B MT-CO2 SHKBP1 C5AR1 SLC11A1 CAPG CAPZA1 NCF1 ARPC2 ATP6V0D1 GMFG MS4A7 FTH1 CDC42EP3 GLUL HEXB ARPC1B TMEM107 JAML CRTAP AHNAK EFHD2 ACTG1 IFI27L2 MRPL33 H2AJ TKT CYRIB NUMB SEC11A ATP5MJ ADA2 POMP UQCRQ QKI CCDC88A ATP5MG NICOL1 LSP1 HNMT DDX21 ATP6V1F HLA-DRA FAM120A BRK1 IGSF6 CXCL8 C12orf57 IL1B RHOA RNF181 NAPRT TIMP1 CLEC7A PRAM1 TIMM8B CHMP4B CREG1 RAB32 RGS2 GNAI3 CAPZA2 HLA-DPB1 CTSH ATOX1 NR4A2 S100A8 GPCPD1 HCK CD4 EVI2B HNRNPU RAB31 NDUFA13 COTL1 ATP6V0E1 ALDOA MAP3K8 S100A6 ANXA5 TMEM167A HLA-DMA GNAQ GABARAPL1 HLA-DRB1 RAB1A PGLS BNIP2 HLA-DMB EIF4E2 GNB2 TMEM219 CD83 PKM LAMTOR2 ATP6AP2 NUP214 COX5A CLTA MARCKS TREM1 DENND10 RNASE6 VAMP5 CD68 ARF5 STMP1 ACTB RAC1 CKLF SH3GLB1 STXBP2 BST2 MGAT1 MPEG1 SEC61B COMT RETN HLA-DQA1 OGFRL1 FYB1 RXRA SH3BGRL3 FBXL5 MYADM LIMS1 MXD1 CD14 TYROBP ATP1B3 HIGD2A PFDN5 ATP5PB PCBP1 MARCHF1 TMEM258 MEF2C WAS CLIC1 EREG CANX GLIPR2 DRAM2 LCP1 METTL9 LGALS3 ATP6V0B TPP1 MOB1A COX4I1 GPX1 CTSB LSM6 MT-CO1 MACROH2A1 RILPL2 VPS29 SLC25A5 ANXA2 FKBP1A S100A4 DBI POLE4 SNX10 MYO1F CHMP2A IFI30 ENO1 CFD PHACTR1 KLF6 WDR74 TNFRSF1B MSN PGAM1 ANP32A STK17B LGALS1 FTL EVI2A RNH1 CNPY3 PLP2 COX6B1 ALDH2 ZBED11 KLF4 HLA-DRB5 VMA21 PLSCR1 MRPL52 ZFAND5 AIF1 IFITM3 SPG21 CCNL1 SKAP2 CYBB GABARAP FMNL1 PTPRE GAPDH KCTD12 COX17 ATP5MF UPP1 UBE2D1 EIF3M WSB1 TGFBI PGK1 COPE FGL2 ASGR1 CHCHD5 GSTO1 SLC2A3 MAFB HIF1A SPCS3 S100A11 CHP1 ADISSP MGST1 VASP XRN2 CCL3 MYH9 SFPQ BLOC1S1 RBPJ NPC2 CCL3L3 LAMTOR5 SNX2 MRPL23 TYMP CHMP1B CLEC4E CAST UQCR10 ELOB S100A12 RTN3 C1orf162 ENY2 HCLS1 DPYSL2 CD74 DUSP6 AGTRAP MSRB1 AP2S1 TNFAIP2 CTSS PRELID1 SOD2 CAPN2 GPR183 RAP2B TPM3 CHCHD10 CDC42 GDI2 TSPO CDKN1A QPCT PILRA PTP4A2 CD44 GSTP1 RNASET2 PRR13 SSR1 GLRX NCF2 PRKCB CPPED1 NDUFA11 ZNHIT1 LY86 VIM LTA4H ITGAM VMP1 SLC25A6 NINJ1 VAPA SGK1 NOP10 SDCBP RNF130 LST1 PYCARD IQGAP1 CES1 YWHAB OAZ1 LRRFIP1 FOS ZEB2 GPX4 CSTB MTPN CTSZ GRB2 MIDN FOSB USP3 SCPEP1 UBL5 CIAO2A THEMIS2 TMSB10 STX11 CST3 MT-ATP6 RNASE2 PLAUR RGS19 ATP2B1 ATP5F1E CTNNB1 CASP1 FLNA TMBIM6 ATP5MK SRGN LAMTOR4 NDUFB5 TMSB4X ATP5ME CEBPD SERPINA1 CD55 MCL1 RPS24 RAB11FIP1 SERP1 TGOLN2 VCAN ZFP36 SH3BGRL UBAC2 ANXA1 NDUFS7 ENTPD1 MT-ND5 CALM2 S100A10 SLC43A2 NDUFB1 CPVL RHOG CFP FCER1G LILRB2 PPT1 ANKRD28 ZYX FOSL2 IFNGR2 THBS1 MFSD1 CEBPB GNB1 SAT1 PPP1CB ATP5F1D CD86 NFKBIA GNAI2 SAMSN1 IER3 LILRA5 ATP5MC2 HLA-DQB1 CD63 EIF4EBP1 COX8A C19orf38 NDUFB2 MT-ND3 SELL HSD17B11 AP1S2 CD36 MBNL1 CMTM6 FGR PRDX5 ARRB2 BLVRA RAB5IF NAMPT PSAP TPM4 HSBP1 ATG3 RTN4 IRS2 TMBIM4 MYL6 CTSD LYZ NFKBIZ LYST IFNGR1 SLC25A3 DUSP1 G0S2 COX5B ARPC5 SSR3 AKIRIN2 ID2 RNF13 WDR83OS UQCR11 LGALS2 PSMA7 TXNDC17 H3-3A

Column: 41467_2022_29675_MOESM7_ESM.xlsx-Gene_Modules_Oetjen-CD16_MONOCYTE
Caption: EPCR+ cells and the immediate downstream CD90+EPCR- and MPP progeny fractions. This analysis revealed 5**4**  Supplementary Data 4
Genes (671): VMP1 ARPC4 ITSN2 COX6B1 SIGLEC10 FCER1G SEC11A PRELID1 SLC31A2 UBE2R2 HLA-DQA1 GYG1 CTSD CAPZA1 NDUFA1 EIF6 ARL4A SH3BP2 CDKN1A GDI2 CD4 TESC PSME2 CHCHD10 ENY2 TGOLN2 S100A11 PYCARD RHOA UBE2A RGS2 RTN3 SPN MRPS35 CAPZB PGK1 CDKN1C HHEX PTGES3 IFNGR2 FCN1 COXFA4 POU2F2 CYTH4 DOK2 HLA-DPA1 HLA-DRA DBNL MYO9B PAG1 MAFB SH2B3 BRI3 LCP2 EIF1 C1orf162 MGAT1 STAT6 MT-CO1 RGS19 SPG21 CD47 ANXA2 BATF3 LTA4H C19orf38 ADGRE2 ADISSP ATP1A1 CHP1 CST3 LRRFIP1 GNB2 RNASET2 CRIP1 UBE2J1 MYD88 ISG15 SFT2D1 CMTM6 PSMA4 AHNAK NAP1L1 MAPK1 RNF130 TCIRG1 ACTG1 EAF2 IGSF6 BLOC1S1 MYO1F RELT EIF4E2 LY96 ERGIC1 STK17B FGR ARL6IP5 MBD2 REEP5 PRKCB HCK TPP1 ARHGDIA CD37 UNC119 ADGRE5 NCKAP1L CIMAP1B CLEC2B SNX3 NICOL1 PCBP1 GNS CSF1R WASF2 CD48 ADGRE1 ZFP36 VDAC1 CDKN2D MAP3K8 BTK ARHGAP4 CXCL16 CYRIB TMEM9B NINJ1 PLAUR DEDD2 LGALS3 TPI1 APOBEC3A RHOG TLE4 TENT5A VIM TBXAS1 RAP1B NDUFA13 CSK ARHGDIB ATP6V1B2 WSB1 LILRB2 INSIG1 SAT1 HLA-DRB1 HLA-DQA2 IL10RB YWHAB TALDO1 GSTP1 CAP1 FAM120A PFKL ARPC2 MIS18BP1 ATP1B3 HIGD2A C9orf72 MPC1 COTL1 NR4A1 PDLIM5 SAMHD1 MAP2K3 HLA-B RIN3 CDC42EP3 PTPRC TPM3 DOCK8 HCLS1 CUX1 EFHD2 COX17 BEST1 ARRB2 NPC2 SH3BGRL3 SCO2 ALDOA HACD4 SSR3 CHMP1B MTPN ACAA1 ATP5MF LYN GABARAPL1 LILRA2 SHKBP1 HM13 ITGAL LAMTOR4 STK10 RNH1 SOD2 TGFBI STXBP2 PTPN6 PHACTR1 ABI3 PAK1 TSPAN14 IQGAP1 SNX17 PPT1 SLC11A1 CD74 TPPP3 MT-ND1 MVP RNF181 SEC14L1 CLTB KYNU METRNL SMS PSMB1 ZEB2 SSH2 LYPD2 SDHB COX6A1 LYPLA1 SLC7A7 CFP FOSL2 TNFSF10 MT-ND3 LAMTOR2 LAPTM5 ARL6IP4 TYMP WARS1 SRA1 CYBA LILRB1 IL10RA NUMB ACTR2 NOP10 ERICH1 NDUFS7 CD52 MYO1G SH3GLB1 UQCRB CTSZ TACC1 RAB11A CLIC1 MT2A PFDN5 ARHGEF40 IDH3G AP1S2 FCGR2A TUBA1A PSMB8 ZNF703 TMEM165 GPSM3 RAB8A HLA-DRB5 CDA UBC ZNF706 CASP1 PABPC4 NDUFB2 PIK3AP1 CALM2 TMPO CTSB CCT5 HLA-DQB1 SLC25A6 LIMD2 SKAP2 BST2 STX11 PRDX1 GPBAR1 PTP4A2 FTL ZYX TES DPEP2 CTSH RPS27L RTN4 VSIR IER5 HLA-C KLF4 C11orf21 TMBIM4 AIF1 ZNF106 DUSP6 SERP1 LIMS1 CDC42 UPP1 S100A10 GNB1 SLC2A6 ATG3 PKN1 PRAM1 ATP6V0B FAM110A SELENOT BIN2 SNX10 ATP6V1F NUP214 CAPZA2 MTSS1 ARPC1B PSMB9 ACTB TMEM134 RAB5C C1QA TKT PECAM1 MXD1 TXNIP ATP2B1 POLE4 NACA PSAP BRK1 PGAM1 LILRA5 DDX21 AKIRIN2 ITM2B OAS1 RASSF5 SELPLG CTSS CD44 GRN RAC2 S100A4 EIF4EBP1 ARPC1A APLP2 HLA-E CNPY3 RALB ARPC5 TMEM179B UQCRC1 OAZ2 ABRACL ZFP36L1 PLXNB2 DOCK2 JPT1 GCH1 CFD PLEK CLEC7A MYADM ICAM3 GRINA WDR1 REL NAGK MAP3K1 ITGB2 CAPNS1 MT-CO3 LGALS1 VDAC2 ARHGAP30 TMSB4X LAPTM4A GRK2 TMEM167A ARLN SYNGR2 WDR83OS MAPKAPK3 COX8A TYROBP ANXA1 PTP4A3 TNFRSF14 CHMP2A DSTN CD68 ATP5MK FMNL1 YWHAZ LYST RAC1 NDUFS6 KLF3 IFI6 PPM1F TMEM50A RARA SRGN TMEM176B RIPK2 DENND10 RHOC CYTIP MYL6 STX10 LSM6 PSMB3 PCGF5 HLA-DMA SLC44A2 MS4A7 PSEN1 DRAM2 MIEN1 RNF144B GLUL GNG2 DDAH2 TAOK3 MARCKS ANXA5 LILRA1 YBX1 GNAI3 RABGAP1L CD300LF CTNNB1 SELENOS TLN1 CEBPB EVI2B HERPUD1 LRRC25 GBP2 MT-CO2 CDV3 SLIRP UBE2D1 H2AZ1 PPDPF CKB SNX2 MS4A4A PPP1CA FAM32A LASP1 CD300E CCNI SNAP23 TNFSF13B ARF5 CALHM6 SERPINA1 MSN MYL12B NAAA ATG16L2 CAMK1 LY6E RXRA PSME1 FKBP1A RAB10 MARCHF1 COPE NCF2 UQCR11 BID ARPC3 SCPEP1 HMOX1 TADA3 OSTF1 SLC25A3 NUDT16 MCL1 CD63 VAMP5 ALOX5 RHOB CLTA CORO1A COX5A AP2A1 RAB7A GLIPR1 DAZAP2 SNX18 OAZ1 VPS29 CD302 NEU1 GNG5 PSMB10 TBCB RNF149 EMP3 PPM1N CSTB CARD16 CSTA NFKBIZ RNPEP GABARAP PPP1CB C5AR1 B2M CD55 NOTCH2 LTAP1 UBE2L6 RBX1 VPS35 GMFG SDCBP CMTM7 AP2S1 SLC66A3 WAS S100A6 LGALS9 FTH1 POMP CLEC12A JAML TGFB1 RASGEF1B GRK6 GSTK1 CD79B AGTRAP ATP5F1E SPI1 PPP4C ZBTB7A RAB31 ICAM2 NAPRT LSP1 MNDA COX7B PRR13 PRKAR1A SGK1 IFNGR1 SLC16A3 AMPD2 ATP6AP2 MICOS10 COX5B MT-ATP6 SUPT4H1 MT-ND2 IRAK3 CPPED1 FLNA ASAH1 CPVL ADA2 SH3BGRL CD83 SERF2 CYBB SMCO4 PTPRE HSBP1 LCP1 VMO1 PFN1 RILPL2 ENO1 ERP44 GNAI2 PARVG TNFRSF1B IFI30 CD300A ELOB VASP SCIMP GPX4 ICAM4 CTSL CNIH4 ADA NAMPT TMSB10 MOB1A BAX IMPDH1 ZFAND5 NDUFB5 LRPAP1 PGLS LIPA PSMA7 CEBPD G0S2 MIDN CLEC4A IFITM2 RNF13 PTPN18 TIMP1 NAA38 FCGR3A LILRB3 BCL2A1 CD86 HES4 CHMP4B CFL1 IFITM3 THEMIS2 CYRIA SAMSN1 CTSC CACUL1 FOS BLVRA SYTL1 CXCL8 ATOX1 ATP5F1B FCGRT ITGAX CD53 MPEG1 DRAP1 MEF2C ACTR3 TCF7L2 LST1 MARCKSL1 RAB11FIP1 TSPO MACROH2A1 RPS19 CDH23 ATP6V0D1 DUSP1 VMA22 ATP6V0E1 H3-3A HLA-DPB1 GRB2 PILRA GSTO1 M6PR ARF1 SLC43A2 SEPTIN9 SMAP2 UTRN FGL2 CASP4 SLC25A5 GUSB SH3BP1

Column: 41467_2022_29675_MOESM7_ESM.xlsx-Gene_Modules_Oetjen-CD10_B_CELL
Caption: EPCR+ cells and the immediate downstream CD90+EPCR- and MPP progeny fractions. This analysis revealed 5**4**  Supplementary Data 4
Genes (881): SYNGR1 RBM17 TUBA1A EIF3A NUSAP1 TCEA1 BTF3 TCF3 COX6A1 B3GNT2 GLRX3 MPST MCM6 RPA3 TXNDC12 HSP90AA1 TOP1 HMGXB4 SEC63 BCAS4 CENPN EIF3F XRCC5 WASF1 FAM111B DNAJC9 VBP1 CCDC69 TOP2B DAZAP1 BARD1 CCT7 BCLAF1 PAN3 TMEM256 E2F2 SHOC2 DENR MTF2 PTGES3 USP22 SELENOF G3BP1 CHD9 SELENOH TERF1 ANP32B CDT1 CDKN2D PSMB6 HP1BP3 MRPL16 U2SURP CD38 RBM3 RUVBL1 CCT6A RACK1 FKBP3 MAP7D3 CD79B ITGB3BP VPREB3 UBE2L3 DCK DHX9 CDK6 ENY2 TOP2A CD99 CHCHD2 IMPDH2 UBE2S NHP2 ZCCHC7 TFDP2 HDAC2 PTMA MRPL47 PPHLN1 PEBP1 HMGB2 TRA2B ANKRD10 RTCB APEX1 CD24 PSMB7 CCDC88A UQCRC2 H4C3 PSMB3 GGH NME1 DNAJC8 PSMB8 PPM1G SRSF2 REXO2 DNMT1 HMCES SIVA1 EIF3M ADI1 INTS10 MTCH2 LSM4 PCBP2 IGFBP7 PRPF38A TCL1A SASH3 RTN4 NCOR1 TKT CDCA7L DRC8 DHPS UBE2E3 CUX1 ATP5F1C CDCA4 MT1X HNRNPA1 PABPN1 TPRKB SFPQ ARID1B NIPBL SRSF3 PDAP1 PA2G4 HNRNPAB MIS18A LEF1 SGO1 KIF20B RRP7A RBM39 NUCKS1 CTNNAL1 ANAPC11 MCM2 ATP5MG PXK PGK1 DCAF7 CMTM8 TPM4 OLA1 TTF1 YWHAB RHOA NONO PSMD8 TSPAN13 GGCT UHRF1 MED30 NOP56 MCM4 UBE2N KIF22 ILF2 HNRNPF MPP1 HMGN2 COX7B TIFA CDCA8 RNPS1 PHACTR1 QRSL1 MYBL2 VCP STRAP EID1 TXN DNAJC7 LYPLA1 RBIS MRPL42 IRF4 MDH1 VDAC3 PSME1 MCM7 SNRPE ZNF428 C11orf58 HNRNPA1L2 IGLL1 HNRNPA2B1 ASF1B H2AZ2 HSPD1 ATP5MC2 SNRNP25 POMP NUP62 EIF4G2 DYNC2I2 PSMA1 PCM1 SRP14 IFT25 ARID1A TPX2 PIK3AP1 BCL7A CD19 LDHB MZT2B TYMS CDKN3 HLA-DRA CNBP MKI67 MYADM PRDX3 ATP5PF GNB1 YWHAZ FKBP1A ATXN10 RALY DDX46 RPL39L SPCS2 SNRPA1 PGAM1 CCND3 HLA-DRB1 SPIB ESD MYL12B SOCS2 MORF4L1 PRKDC PSIP1 PRDX1 ARPC3 RPS24 SOX4 COXFA4 VRK1 SGO2 DCTN3 CMTM7 GNG5 JPT1 TACC3 UBE2J1 DHX15 CTNNBL1 PAFAH1B3 PIN4 RNASEH2B SNRPC CEP57 RAB8A SLC25A5 ERGIC1 FABP5 POU2AF1 ODC1 EIPR1 MYB MRPS18C ARPP21 C1QBP YWHAQ YBX1 TRABD PSMB1 TLE4 AK2 TUBB4B SEPTIN6 HNRNPU AKR1A1 CFAP20 EIF3I HNRNPK CDC20 HSD17B10 CDK4 RBBP4 CDCA5 MND1 FH CTCF BANF1 IFI16 WASF2 DARS1 ERH DBI REPIN1 SNRPF UBE2I KPNB1 SAP18 FUS HSPE1 ENSA KLHDC3 NDUFAB1 PTPRE RBM8A CBX3 CD79A ENO1 NDUFA2 SLTM KIFC1 HAUS1 DNTT SEPTIN7 SNRPB2 NSMCE1 NT5C2 ATP5PO KPNA2 RALBP1 TSN BLNK SRSF4 KTN1 PARP1 C12orf57 FAIM TBC1D1 HPRT1 APBB1IP CFAP73 PSMA7 MAD2L2 BCL11A ECHS1 DDX39A CCDC90B ATAD5 TXNDC17 CD47 ATP5F1A SRP72 ZNF207 SMARCA4 RPLP0 TUFM PAIP2 RTN3 TPGS2 ANP32A AURKB RTRAF LSM7 ACTL6A RANBP1 HSP90AB1 SSBP1 MZT2A DUSP6 CBX1 LUC7L3 PSMG2 TTC7A LSM3 DKC1 GDI2 HTATSF1 PSMD2 COX8A KHSRP DEK BUB3 SRSF1 SPC25 GABPB1 LMNB1 CYB5B MME ROCK1 BAZ1B USP1 HMMR PLD4 MZT1 HNRNPA0 UQCRC1 GAPDH MED13L PPP2CA RFC1 RFC2 TPR COX6C CCNI ARID4B PDIA6 GTF2I LGALS9 CCNB2 RAD51AP1 PMAIP1 PRKRA THRAP3 SELENOT HNRNPM CAPRIN1 ZWINT SLC25A3 AEBP1 PPP4C PAPOLA MEF2C SMARCA5 PDLIM1 MRPS26 NDUFAF3 ZCCHC10 AHCY PCNA TRIR SNRPB H2AX SYPL1 NUDC SMIM14 AKAP12 SNW1 STRBP CPSF6 DDAH2 MTPN EIF3H NSD2 PHB2 TXNL1 ITGAE PCDH9 SNX2 HMGN1 RAB11A EIF5A CDC5L ZNF22 MPC2 PTTG1 NUF2 LSM5 RCN2 TIMM13 MACROH2A1 UBA2 TOMM22 UBE2E1 TRA2A RCSD1 HNRNPR PSMC3 RB1 NDUFC2 ATP5MC3 H1-10 DCTPP1 PSPC1 NUDT21 KIF5B RBBP6 HNRNPD HELLS PNN RUBCNL CD81 NUDT1 HLA-DPB1 ACADM NDUFB10 SET EIF1B CD22 RPA1 MRPL57 EIF1AX CENPW PKIG ABI1 SRRM1 RSRC2 PSMA3 LRRFIP1 ACTB IMMP1L RUVBL2 PSMB2 FDPS ATP5PB EZR NUCLEOLIN ACP1 GINS2 SLBP UBE2T CKS1B ELAVL1 MID1IP1 HMGN3 ORC6 CD9 DERA CKS2 ACTG1 MMADHC HNRNPH3 RBX1 PSMD14 MYL6B CDC40 GLO1 EIF3D UBXN1 THOC2 EWSR1 LY86 GMPS PTBP1 TMEM106C YWHAH PBRM1 PHF5A NUTF2 NDUFA5 FIP1L1 PSMA6 UBE2A VDAC2 ATAD2 MAGOHB HACD3 HMGB3 HMGB1 GNG7 SMC3 NUCB2 CCNA2 CDC123 ARHGDIB RBM25 ZNF326 MAZ ILF3 SUMO2 PSMD3 CEP135 CXCR4 PAX5 RRM2 EIF4A3 PSMA2 H3-3A UGP2 GTF2A2 MSI2 NASP LUC7L2 SNRNP70 VAMP8 BIRC5 RTF1 POLR2K PSMA4 CALM2 NAA38 RAD51 NCF4 FUBP1 PXMP2 PPIG CALHM6 HAT1 SMARCC1 VPREB1 BTK HSPA8 SDHA CYC1 XRCC6 MCM5 RNASEH2C POLR2G POLD2 PHF14 CLTA TCOF1 CENPF CARHSP1 MSH2 SUPT16H SSRP1 BZW1 SYF2 DMAC1 TMEM243 TUBA1B LBR LAMTOR5 MAP1LC3B TAF15 PPIA SMC1A RFC4 YTHDF2 CENPH DTYMK RAC1 COX5A SHMT2 NNT SCAND1 RNASEH2A TP53 SPTBN1 DHFR ITM2C PSMB9 TMEM183A DBNL SIAH2 EIF6 DYNLT2B JMJD1C SF3B6 CLSPN CCT5 MPLKIP NIBAN3 HLA-DPA1 HNRNPA3 CSNK2B FDX1 RRM1 UQCRQ SYK ZEB2 MRPL51 MZB1 RGS2 LRR1 CCAR1 ATP6V0B CDK1 ATP5MF CFL1 SMS NDUFB4 RBBP7 EIF4H STMN1 CD72 SREK1 CCT4 PDS5B SAE1 TAF7 CBFB CENPM COPE GLUL PIN1 VPS35 ETS2 VDAC1 ROMO1 DDX54 TBCA SKA2 CKAP2 CCDC167 RPL15 LAT2 RAN SMARCB1 PRMT1 PCLAF MARCKSL1 ID3 CHEK1 SNRPG MRPL9 ARL6IP6 SMC4 HPS4 PSMD4 HLA-DMA FEN1 HSBP1 BRK1 EIF3L ADA RSRC1 HDGF PRPF40A NDUFS3 SLC25A6 UPF2 ATP1B3 CNTRL APIP SINHCAF NGLY1 SSBP2 NRM PHIP ANP32E SYNCRIP CENPU MIF ATF4 TUBB PHGDH SERBP1 CENPK PLIN3 SPINT2 CDCA7 ACYP1 STIM2 RBMX THOC7 GRHPR NREP NAP1L1 LIG1 AFF3 CIAO2A ING3 POLR2E NDUFB3 GNAS STX7 H1-2 PKM UBL5 BPTF WTAP ACAA2 DYNLL1 MDM4 SNAPIN EXOSC8 TIMM8B RAD21 SRSF10 MAGOH TCF4 UQCRFS1 TK1 ANKRD11 ZCRB1 LDHA PMPCB CXXC5 SCCPDH KHDRBS1 XBP1 ARL6IP1 GMNN FAM111A PFDN4 PPP1CC OSTC STOML2 H3-3B S1PR4 AKR1B1 SMAP1 PNISR PAICS GLRX ATP5F1B HADH SNRNP40 SRSF11 POLE3 CDC25B FPGS UQCRH COX7A2L SUB1 CCDC34 EBF1 CCT3 FHIT TCP1 PSMA5 YWHAE SRSF6 JUP CACYBP TMPO NDUFS6 SRP9 RFC5 HLA-DQB1 PARK7 SON MTDH IDH2 TRAM1 CBX5 SRSF9 ATP2A3 EAF2 UPF3B AKR7A2 RGS19 YBX3 CALM3 YEATS4 UBXN4 CPNE1 DUT LDLRAD4 CHD4 HLA-DMB RPL22L1 HNRNPDL SF3B2 SAC3D1 CYFIP2 CHCHD3 NUDT5 COPS3 SMC2 SMARCE1 TMEM263 ELOC IRAG2 LAIR1 HMGA1 PPP1CA PFKL NIP7 TIA1 CCT2 CD74 RCC1 SUZ12 CCT8 EZH2 FHL1 FIBP H2AZ1 ERP29 TAX1BP3 PPP2R1A LAPTM5 HNRNPC MLXIP SNRPA MAD2L1 PIM1 PAG1 BACH2 NPM1 SNRPD1 MAPRE1 SUMO1 UBE2C UBB GMFG MIS18BP1 LSM2 HNRNPH1 UCP2 CYBC1 SNRPD3 MCM3 ARGLU1

Column: 41467_2022_29675_MOESM7_ESM.xlsx-Gene_Modules_Oetjen-CD20_B_CELL
Caption: EPCR+ cells and the immediate downstream CD90+EPCR- and MPP progeny fractions. This analysis revealed 5**4**  Supplementary Data 4
Genes (147): NBEAL1 PRKCB UBE2J1 RNASET2 TMEM156 ORAI2 CYB561A3 RCSD1 HLA-DQB1 KLF6 RPL8 ANAPC16 FCER2 RALGPS2 HLA-DMB RPL18A ADAM28 STK4 IER2 MARCHF1 TSTD1 CD53 GPR183 MEF2C TCL1A RPL13A RPS19 KMT2E CD83 LY86 BTG1 FCMR HLA-DPA1 VPREB3 GRB2 ARID5B MS4A1 MT-CO3 MT-CO2 CXCR4 TPD52 TMEM243 SP100 TAGLN2 PHACTR1 IFT57 SYNGR2 CHCHD10 HLA-DRB5 IFI16 PNISR PLPP5 TAPBP PTPN6 MT-ND3 REL EVI2B FOXP1 DDX21 TCOF1 CD52 HLA-DPB1 CD79B SMIM14 LSM7 LTB TXNIP SMCHD1 DRAM2 RPS23 PPP1R15A ATP2B1 POU2F2 RNMT CD19 CD22 MDM4 HLA-DMA JUN NCF1 RPS8 KRT10 PMAIP1 BANK1 TAGAP HVCN1 CD79A CD69 BIRC3 TAF7 ANKRD44 ISG20 RPL12 TNFRSF13C MT-ATP6 RPS27 MT-CO1 HLA-DRB1 ARF6 GPBP1 RPS5 RPS11 EEF2 CD74 SNX2 TSC22D3 JCHAIN SYPL1 OGA EZR RBM23 LIMD2 RHOH LAPTM5 MT-ND4L RPL15 GNG7 CIRBP RPL41 P2RX5 EIF1B NSD3 SMARCB1 LAMTOR5 RPL23A RASGRP2 PRDM2 ARHGAP24 HLA-DQA1 SWAP70 NFKBID CD37 BLK FAU HLA-DRA HERPUD1 CALHM6 HLA-DQA2 RIPOR2 KLF2 IRF8 JUND MT-ND4 SNX3 ISCU ZFP36L1 RGS2

Column: 41467_2022_29675_MOESM7_ESM.xlsx-Gene_Modules_Oetjen-PLASMA_CELL
Caption: EPCR+ cells and the immediate downstream CD90+EPCR- and MPP progeny fractions. This analysis revealed 5**4**  Supplementary Data 4
Genes (169): DNAJC3 MZB1 ERGIC3 SERP1 ARSA FKBP11 EAF2 CRELD2 CITED2 UBE2J1 TMED9 PDK1 ABCB9 HSP90B1 HSPA5 SSR4 PDIA4 TRIB1 GNG7 IGLL5 OS9 CD79A FAM3C TMBIM6 ZBTB38 CD27 SPAG4 HM13 DNAJB11 CHID1 TMEM208 HERPUD1 DERL3 CREB3L2 CCPG1 COPE HLA-DOB SEC61G SLC38A10 PABPC4 SELENOS COMMD3 JSRP1 DAD1 SEC14L1 MANF XBP1 ATF5 ITM2C SELENOM PHPT1 RRBP1 TXNDC15 RHOB CD38 PNOC TMEM156 SEL1L REEP5 PIM2 ARF4 CNPY2 ELL2 SEC61B LRPAP1 CHPF KDELR2 ATOX1 IER2 GAS6 MTDH FKBP2 LMAN1 EGR1 QPCT MEI1 RABAC1 TNFRSF17 ALG5 SELENOK SEC11C TXNDC11 JUN DNAJC1 SPATS2 MLEC MDK SPCS1 P4HB SPCS2 JCHAIN DDOST CKAP4 MAN1A1 EDEM2 TMEM59 RPN1 CALR CCDC167 ATRAID SRM PAIP2B CD9 PRDM1 BUD23 SPCS3 KDELR1 VKORC1 SUB1 SLC3A2 IGLL1 ERLEC1 PREB HSPB1 SLC35B1 CLPTM1L SSR3 ANKRD28 KRTCAP2 PDIA6 CDK2AP2 TMED2 GORASP2 ZBP1 ISG20 RASGRP3 NPC2 ZNF706 NUCB2 SAR1B CD63 PLPP5 TMEM258 SEL1L3 TPD52 COBLL1 CYBA PPIB TMEM205 TRAM1 LMO4 PDIA3 SLAMF7 LY96 RPN2 FCRL5 CD59 UFM1 PARM1 POU2AF1 HDLBP DNAJB9 SDC1 SEC61A1 OSTC LMAN2 RPS27L IGL ACADVL MYDGF DERL1 PRDX4 SDF2L1 TMED10 GMPPB MEF2C SRPRB TNFRSF13B SIL1

Column: 41467_2022_29675_MOESM7_ESM.xlsx-Gene_Modules_Oetjen-CD4_T_CELL
Caption: EPCR+ cells and the immediate downstream CD90+EPCR- and MPP progeny fractions. This analysis revealed 5**4**  Supplementary Data 4
Genes (222): RPL29 NCOR2 FAU MGAT4A ISG20 JUN OCIAD2 RPS4X EEF1B2 NACA IL2RG RPS3A RACK1 PIK3IP1 CIRBP MCUB RPL36 RPL7A RPL24 RPL17 TOMM7 KLF2 IL7R ZNF331 LDHB ZNF90 ZFP36L2 ACAP1 RPL38 CYLD SVIP RPL37A IL32 ARHGAP45 CDC42SE2 CNN2 RPSA RPS8 RPL4 DDX24 DNAJB1 EIF4B CD27 VAMP2 RPS15 ANAPC16 CD3E UXT SNRPD2 FNBP1 TCF7 RPL23A ANKRD12 PABPC1 RPL27A COX7C RPS3 GCC2 ITM2A RPS29 LTB DDIT4 RPL15 SARAF EIF3E RPL5 AAK1 NDFIP1 RCAN3 RGS10 RPL26 RPL21 SLC2A3 RPL32 RPL3 RPS13 PLAAT4 RPL12 HLA-E STK4 EEF2 RPS23 GIMAP7 TMEM123 RPL13A TSC22D3 CD69 RPL19 EIF3H SELL PTGER4 RPS4Y1 SOCS3 EEF1A1 LAT RPS26 TXNIP YPEL5 RPL28 RPLP2 RPS15A FLT3LG SEPTIN1 SEPTIN6 RPL8 UBA52 CD3G RPL41 RPS12 TNFAIP8 ADD3 RPL10 TMSB10 RHOH CCR7 NOSIP ST13 UQCRB RPLP1 CLEC2D BIN1 MPHOSPH8 IFITM1 RPL39 RPL18 RPL34 BTG1 RPL36A RPS16 SNRPN RPL22 EIF2S3 EEF1D DDX18 JUNB SSR2 RPL14 STAT3 RNF125 RPL31 LCK HSPA8 CUTA RPL13 CD2 RPS10 CMPK1 RPS28 RPL6 SMDT1 EVL CD6 CORO1B RPL36AL CD48 RPL18A RPS27 LEPROTL1 EIF4A2 SF1 CD3D RPS19 RPS5 TPT1 ARHGAP15 RPL27 TNFAIP3 RPS14 FYB1 RPS25 NOP53 SBDS RPS17 SEPTIN9 RPL23 FXYD5 RPS7 RPL30 NPM1 CALM1 GSTK1 CD52 NBEAL1 RPL35A LEF1 CXCR4 BCL11B TSTD1 RGCC PPP1R2 RSL1D1 COMMD6 RPS20 RPL37 RPL11 ATM RPS9 ATP1A1 FOXP1 TRAF3IP3 TOB1 MYL12A SPOCK2 RPS27A CD7 PNRC1 TECR MAL GPSM3 RPS18 RPS6 ETS1 TLE5 RPS2 TSPYL2 RPL35 RPLP0 RPL10A RPS21 RPL7 HINT1 RPL9

Column: 41467_2022_29675_MOESM7_ESM.xlsx-Gene_Modules_Oetjen-CD8_EFFECTOR_T_CELL
Caption: EPCR+ cells and the immediate downstream CD90+EPCR- and MPP progeny fractions. This analysis revealed 5**4**  Supplementary Data 4
Genes (157): HCST HLA-C CR2 CIB1 MT-CO1 EIF1 CAPN2 ARHGDIB IDS MT-ND5 ARL4C DHRS7 DNAJA1 ARPC5L S100A4 KLF6 MYO1F TBC1D10C TGFB1 CD8B JAK1 PPP1R18 ALOX5AP SRSF5 PCSK7 GUK1 SUN2 RAC2 RAP1B DDX5 PMAIP1 CD53 DNAJB6 WIPF1 TUBA4A PPP2R5C SEPTIN7 UBC BIN2 LDHA MT-ND1 PPIB RORA MYL12B LYAR FGFBP2 CD99 HOPX RNF213 IL10RA ITGB2 CKLF CLEC2B RSRP1 YWHAQ RGS1 CCL5 PFN1 ANXA6 MT2A HLA-A ANXA1 LCP1 IER2 FYN B2M CMC1 PRKCH MED10 HLA-B CTSW SIGIRR ARHGEF1 SRSF2 SELENOK DNAJB11 GZMA RABAC1 TAPBP PSMB9 CD8A ID2 BZW1 IRF1 CLIC1 PAXX CST7 DSTN MT-ND3 GNLY GZMK IFITM2 CD63 GZMM EMP3 TCF25 MT-ATP6 DOK2 CRIP1 GZMB SRSF7 CFL1 LY6E ARPC2 SYNE2 ITGB1 LITAF DUSP1 NR4A2 MATK CCL4 DUSP2 GZMH RUNX3 BTG2 H3-3B HSPA5 GADD45B NKG7 EIF4A1 ARF6 PDIA3 PPP1CA PSME1 SAMD3 MT-CYB KLRB1 CORO1A SH3BGRL3 APOBEC3G PTPRC STK17A TMA7 TMSB4X KLRG1 PTPN7 TFRC NFKBIA PRF1 ADGRE5 KLRD1 APMAP PIK3R1 FKBP11 FUS C12orf75 MT-ND4 FLNA MT-ND2 ZFP36 CD247 IFRD1 ICAM3 LSP1 EML4 HLA-F KMT2E

Column: 41467_2022_29675_MOESM7_ESM.xlsx-Gene_Modules_Oetjen-NATURAL_KILLER_CELL
Caption: EPCR+ cells and the immediate downstream CD90+EPCR- and MPP progeny fractions. This analysis revealed 5**4**  Supplementary Data 4
Genes (409): PPP1CA CCL3 IDS AAK1 RNF125 PPP4C IFITM2 PYHIN1 ID2 LMAN2 NFKBIA UCP2 ECH1 BTN3A2 POLR2L TXNIP PFN1 NDUFA12 IDI1 CMC1 NHERF1 ATP6V0E1 JTB MEAF6 SRSF5 TRIR CD63 BST2 FCGR3A ANXA6 PLAAT4 CDKN2D PCSK7 RUNX3 MED10 PDIA3 HNRNPDL CAST TGFB1 ARPC4 COX6A1 SNRPB ITGB2 SRSF2 MYO1F ARPC5L UBE2L3 PSMA4 SH3KBP1 DDX3X CCL5 GZMB PRKAR1A SUB1 IFI27L2 CAPN2 XBP1 LY6E MAF1 CDC42 GSTP1 SYTL1 YWHAQ ARF1 MRPL41 TMED9 CASP4 ARF6 SUN2 MT2A PNISR TAPBP CLIC3 HMGN3 TXK DGUOK RNPS1 MYOM2 SIGIRR HNRNPA2B1 CD47 SRSF7 PRDX5 PRKCH GZMA ARGLU1 WIPF1 RAB7A ARLN WDR83OS EFHD2 CFLAR NCR3 MYDGF LCP1 PPP1R18 SDF4 CIB1 CALM1 TPM3 CD164 CIRBP C1orf21 SPN SEC11A PGAM1 CCDC85B NR4A2 TTC38 DDIT4 COPE BBLN UBL5 ETS1 PRMT2 HLA-F CELF2 FLNA DDX6 HLA-B N4BP2L2 NDUFC2 UQCR11 RASSF5 ARL6IP5 APMAP DBI PRSS23 PSMB3 SF3B2 TMA7 SYNE2 NCOR1 CIAO2B PTPN4 CDC42SE1 SRP14 RSRP1 C12orf75 CD247 ADGRE5 GNLY AKAP13 TYROBP ZNHIT1 IL2RG PDIA6 CHMP4A HCST DDX5 ACTR3 BRK1 ISG15 GADD45B NEDD8 TMEM59 HLA-E CTSW LIMD2 SAMD3 WDR1 POLR3GL LAMP1 CLIC1 SQSTM1 SPCS2 UBB SERF2 RAC2 BTG2 SDF2L1 MT-ND5 CYC1 BIN2 CD7 CYCS BRD2 TBC1D10C HLA-C MAP1LC3B PLEK RPS19BP1 PSMD8 FGR CST7 CAPZB LAT ATM MYL6 P4HB HNRNPA3 TMSB4X TLE4 CHST12 PRR13 PPIA HDDC2 IRF1 MATK EIF3G CTSC ACTB KLRB1 BLOC1S1 NDUFB7 RAB5IF GUK1 DCTN3 TLE5 GTF3A RHOA TAOK3 COX8A LSP1 POLR2G ARHGAP30 RORA BANF1 PTPN7 CCDC12 ICAM3 TMBIM6 OGA MIEN1 NDUFB2 ARHGEF1 UBE2F MT-CO1 CYRIB ALOX5AP DOK2 ABHD17A ANAPC5 VAMP2 RABAC1 CTSD SKAP1 POLR2K CORO1A GLIPR2 XCL2 RASSF1 DAD1 RAP1B BAX RALY CYBA TBCC TRAF3IP3 TMED2 MYL12B GAPDH TPI1 RNF167 PMAIP1 PSME1 RNF7 LITAF JAK1 DBNL GNG2 IL2RB PTPRC FCER1G EIF4A1 LCK DHRS7 BUD31 TMEM50A FUS CFL1 LDHA IQGAP1 TECR ARL4C BCAP31 CD300A ARHGAP9 TMEM9B IFITM1 TAGLN2 DSTN FGFBP2 SLC38A2 IFITM3 PRF1 PLAC8 HSPA5 TSC22D4 S1PR5 SPON2 ARID4B TRAPPC1 YWHAZ GZMH KLRF1 TPST2 GZMM H3-3B CD53 SNRPC BUB3 ARHGDIA POMP GIMAP7 RBM8A RBM39 PPIB ACTG1 ARPC5 PIP4K2A CKLF ARPC2 CRIP1 LYAR TMEM160 RNF213 CDK2AP2 SELENOT ARHGDIB COPS9 PIN1 CALR MT-CO2 ENSA MBP VAMP8 KMT2E EPC1 HLA-A STMN1 SUMO1 DUSP2 PRELID1 SRGN ELOB CCND3 BIN1 PSME2 CD99 TCF25 APOBEC3G CD160 CCL4 PSMB8 IL32 PSMB9 EMP3 DNAJB6 ACAP1 MYO1G SEPTIN7 ZAP70 DRAP1 ZFP36 PSMB10 STK4 IGFBP7 NDUFA6 RNF166 MT-ATP6 PSMB1 ANXA11 DNAJC8 IFRD1 SSNA1 CARD16 HOPX PARK7 TBCB MSN PPP2R5C CLEC2B UFC1 SCP2 NKG7 UBE2I RHOC HCLS1 OSTF1 UBC MAP3K8 PAXX ZEB2 KLRD1 IER2 FAM107B CYTH1 CD2 BZW1 EVL M6PR SH3BGRL3 VASP ADGRG1 PNN IFI16 CAP1 RAB5C STK17A PRPF38B FKBP11 RHOF ITGB7 AKNA B2M MYL12A SELENOW FYN
